Paper: PMC12311592
Gene lists read by software from the paper's tables and supplementary files (Rummagene). Names were converted to human gene symbols, whatever the organism studied; row order is not kept.

Column: BLOODA_ADV-2025-016374-mmc1.pdf-2-Unnamed_0
Genes (5): FLT3, PTPN11, STAG2, TP53, WT1
